Paper: PMC10145875
Source: Rummagene, which extracts columns of genes from supplementary tables. Genes are given as human symbols even where the study used another organism, and not in the table's order.

Column: life-13-00996.nxml--Gene_Protein_Name
Genes (7): ARID1A, CTNNB1, KRAS, PIK3CA, PTEN, TERT, TP53
